Paper: PMC10842880
Gene lists read by software from the paper's tables and supplementary files (Rummagene). Names were converted to human gene symbols, whatever the organism studied; row order is not kept.

Column: v1.xml-Table_1-Gene_symbol
Genes (46): MYH6, MYH7, MYPN, TMEM43, TTN, SCN5A, MYL2, JPH2, TNNC1, RBM20, TNNI3K, DTNA, PDLIM3, VCL, EYA4, MIB1, SGCD, TPM1, BAG3, PLN, MYL3, NPPA, FLNC, TNNI3, ABCC9, PRDM16, DSG2, NEBL, LAMA4, PSEN1, OBSCN, PLEKHM2, PKP2, LRRC10, CSRP3, TBX20, TNNT2, DSP, PSEN2, ILK, DES, NEXN, TCAP, MYBPC3, LDB3, LMNA
